Paper: PMC13799181
Gene lists read by software from the paper's tables and supplementary files (Rummagene). Names were converted to human gene symbols, whatever the organism studied; row order is not kept.

Column: v1.xml-Table_4-Gene_Label
Genes (9): MFSD12, MREG, MITF, EDNRA, EDNRB, HPS4, GPR143, TYRP1, TYR
